Gene lists read by software from the paper's tables and supplementary files (Rummagene). Names were converted to human gene symbols, whatever the organism studied; row order is not kept.

Genes (10): HADHA HADHB ELN COL1A2 UQCRQ UQCRC1 TAGLN GAPDH COL5A1 THBS2
Column: Supplementaryfile1.xlsx-Supp_Table_3-Supplemental_Table_3_Primer_sequences_used_for_quantitative_real-time_PCR_qRT-PCR

Genes (54): PTPRZ1 GRXCR2 BTNL3 PECAM1 LUM HS6ST3 MYH4 RALYL SLC38A11 EIF1AY CD247 EGFLAM DCN CFAP299 MUC16 IRX6 CRHR2 HBA1 ANKS4B COL4A4 TAGLN MDFIC2 SMIM41 IGSF21 XKR4 ADAM28 TTC29 CATSPER1 NRXN1 MUSK ADRA1D STAB1 MYL4 CD86 TUBA3E CD163 GRIN3A RUNX3 SLC5A7 PWWP3B P2RX3 MYH11 TMEM178B SACK1B TECRL SHISA9 ACSM1 VWF CEACAM4 VAT1L TTN GRIP1 INSYN1 BTNL8
Column: Supplementaryfile1.xlsx-Supp_Table_4-Supplemental_Table_4_Top_10_marker_genes_of_each_major_cell_type

Paper: PMC12620491
